Source: Rummagene, which extracts columns of genes from supplementary tables. Genes are given as human symbols even where the study used another organism, and not in the table's order.

Genes (11): ANKH, KCNMA1, LY6G6C, ATP2B4, SLC25A21, CPEB3, RFTN1, ACACB, FANK1, NELFA, OTOA
Column: pone.0140467.s010.docx-0-Gene_symbol
Caption: genomic loci were not significantly differentially methylated in the 16C blastocyst group (Fig 3, **S3 Table**)  Commonly differentially methylated regions in ZY, 4C and IVP blastocyst groups.Log2FC = level of hypermethylation or hypomethylation in log2 scale relative to the VO blastocyst group.(DOCX)  Click here for additional data file

Genes (5): AREG, TTC7B, MIDN, BCORL1, CLSTN2
Column: pone.0140467.s010.docx-1-Unnamed_7

Genes (13): EPHA10, CACNA1E, TLR4, ADAMTS17, SHANK2, MYO7A, LDLRAD3, SYT6, LRRFIP1, KCNC1, FBF1, LRP12, PIK3AP1
Column: pone.0140467.s011.docx-0-Unnamed_5
Caption: Commonly differentially methylated regions in ZY and 4C blastocyst groups.Log2FC = level of hypermethylation or hypomethylation in log2 scale relative to the VO blastocyst group.(DOCX)  Click here for additional data file

Genes (5): GLDC, TRAPPC9, ARMC5, LRP6, GAPDH
Column: pone.0140467.s009.docx-0-Gene_symbol
Caption: 42°C for 60 min, followed by 5 min incubation at 95°C. Gene specific primers (**S2 Table**)  List of genes and corresponding primers used for validatation of differenitally expressed genes.(DOCX)  Click here for additional data file

Paper: PMC4633222
